Source: Rummagene, which extracts columns of genes from supplementary tables. Genes are given as human symbols even where the study used another organism, and not in the table's order.

Genes (1793): A4GALT AADAT ABCG5 ABHD14A ABHD3 ABHD4 ACACA ACOT13 ACOT7 ACRV1 ACTA1 ACTL8 ACTR3C ACTRT3 ACYP1 ADAM21 ADAM8 ADAT3 ADI1 ADISSP ADM5 ADPRH ADPRS ADRA2C ADRM1 AFG2A AGTRAP AHSA1 AIFM2 AJM1 AK6 AKIRIN2 AKR1B10 AKR7A3 AKT1S1 ALDH16A1 ALG8 ALYREF AMDHD2 AMH AMMECR1 ANAPC11 ANAPC2 ANKLE1 ANKRD13B ANKRD39 ANKRD52 ANKRD54 ANKS3 ANP32B AP2S1 AP4B1 AP4S1 AP5B1 AP5M1 APOL2 APOLD1 ARFGAP1 ARFGAP2 ARHGAP11A ARHGAP11B ARHGEF35 ARL9 ARLN ARMC2 ARPC1B ARPC4 ARPC5L ARRDC4 ARSB ASB14 ASB6 ASF1A ASF1B ASPM ASPRV1 ASRGL1 ATAD3A ATAD3B ATF5 ATG10 ATG16L1 ATOX1 ATP5F1E ATP5IF1 ATP5MC1 ATP5MC3 ATP5ME ATP5MF ATP5MG ATP5MK ATP5PD ATP5PF ATP5PO ATP6V0B ATP6V0C ATP6V0D1 ATP6V0E1 ATP6V1C1 ATP6V1D ATP6V1E2 ATP6V1F ATP6V1G1 ATPSCKMT ATRIP AUNIP AURKA AURKAIP1 AURKB AVEN B3GAT3 B3GNT4 B4GALNT1 BABAM1 BAG1 BAG3 BAK1 BANF1 BANP BATF3 BAX BCAP31 BCL2L12 BCL7C BEND3 BICDL1 BIRC5 BIVM BLCAP BLID BLOC1S1 BLOC1S2 BOLA1 BOLA2B BOP1 BORCS7 BORCS8 BRAT1 BRCA2 BRCC3 BRD2 BRF1 BRICD5 BRIP1 BRIX1 BRMS1 BSCL2 BST1 BTG3 BUB1B BUD23 BYSL C12orf57 C18orf54 C19orf25 C19orf38 C19orf47 C1orf122 C1orf159 C1orf216 C1orf35 C20orf204 C21orf58 C2orf69 C2orf81 C3orf62 C5orf34 C6orf163 C6orf47 C6orf52 C8orf76 C8orf82 C9orf78 CA7 CABYR CACTIN CACYBP CAPN10 CAPNS2 CARD8 CARD9 CASP6 CATSPER3 CBR3 CBX3 CCAR1 CCDC121 CCDC124 CCDC13 CCDC134 CCDC137 CCDC150 CCDC159 CCDC167 CCDC17 CCDC18 CCDC34 CCDC39 CCDC51 CCDC59 CCDC77 CCDC81 CCDC86 CCDC87 CCDC88B CCL25 CCM2 CCNA2 CCNB1 CCNB2 CCND3 CCNF CCNQ CCSAP CCT2 CD101 CD14 CD2BP2 CDAN1 CDC123 CDC20 CDC25A CDC25B CDC26 CDC34 CDC37 CDC45 CDCA2 CDCA3 CDCA5 CDCA8 CDH24 CDIPT CDK11A CDK11B CDK2AP1 CDK5RAP1 CDKN2A CDKN2C CDKN3 CEBPD CEL CENATAC CEND1 CENPA CENPE CENPF CENPI CENPM CENPN CENPO CENPW CEP128 CEP131 CEP19 CEP43 CEP55 CEP89 CERS1 CETN2 CFAP184 CFAP298 CFAP43 CFAP44 CFAP46 CFD CFHR1 CFL1 CFP CHAC2 CHAF1A CHAF1B CHCHD1 CHCHD10 CHEK1 CHMP4B CHODL CHORDC1 CHRNA10 CHRNA5 CHRNG CIAO2A CIAO3 CIITA CIMAP1A CIMIP2A CIP2A CKS2 CLEC11A CLN3 CLN6 CLN8 CLPTM1L CLTA CLTB CLU CLUH CMAS CMC1 CMC2 CNGB3 CNOT3 CNPY2 CNPY4 CNTROB COA3 COA4 COA5 COA6 COA8 COL5A2 COMMD1 COMMD3 COMMD4 COMMD5 COMMD9 COPRS COPS9 COX16 COX17 COX6B1 COX6C CPNE2 CPO CPSF4 CPTP CREM CRIP1 CRLS1 CROCC CRPPA CRYAB CRYZ CSNK2B CSTB CSTF2 CSTPP1 CTAGE4 CTAGE8 CTDP1 CTHRC1 CTNNBL1 CTNS CTSD CTSL CTSZ CTTN CTU1 CTXN1 CUL1 CWC15 CWC25 CWC27 CWF19L2 CXXC1 CYB561A3 CYB561D2 CYB5D2 CYP19A1 CYP4F3 CYSRT1 D2HGDH DAPK3 DARS2 DAXX DBF4 DBF4B DBI DCAF15 DCAF4L1 DCAF8 DCPS DCTPP1 DDIAS DDX11 DDX23 DEDD2 DEPDC1 DEPDC1B DGCR6L DGCR8 DGKG DHCR24 DHFR DHFR2 DHRS4 DHRS4L2 DHX34 DHX9 DIAPH3 DLGAP5 DLL3 DMAP1 DNAAF10 DNAAF2 DNAAF3 DNAAF4 DNAI4 DNAJA1 DNAJA4 DNAJB1 DNAJB2 DNAJB4 DNAJC17 DNAJC19 DNAJC2 DNAJC30 DNAJC7 DNAJC8 DNAL4 DNLZ DNTTIP2 DOHH DOK3 DPCD DRC10 DRC8 DRC9 DRP2 DTYMK DUSP14 DUSP2 DUSP3 DUT DVL3 DYNC2I2 DYNLL1 DYNLT2B E2F1 E2F2 EBNA1BP2 EBP ECE2 ECHDC1 EDF1 EDRF1 EEF1AKMT1 EEF1AKMT2 EEF1D EEF1E1 EEFSEC EFCAB11 EFNA4 EFNA5 EGLN2 EGR1 EI24 EID2 EID3 EIF1AY EIF2B1 EIF2B4 EIF3B EIF4A1 EIF4E2 EIF5A EIF5AL1 EIF5B EIF6 ELAC1 ELMOD3 ELOC ELOF1 ELP5 EMC10 EMC8 EME1 EME2 EMG1 ENO1 ENO4 ENSA ENY2 EPDR1 EPHA10 EPN1 ERAL1 ERAS ERCC5 ERCC6L ERH ERICH5 ESCO2 ESS2 ETFB EVA1C EXO5 EXOSC3 EXOSC4 EXOSC6 EXOSC9 EZH2 F12 F8A1 FAABTP FAAP24 FABP5 FAHD1 FAIM FAM111A FAM111B FAM174C FAM20C FAM216A FAM219A FAM229A FAM241B FAM50A FAM89B FAN1 FANCB FANCG FANCM FANK1 FARS2 FARSA FASTK FASTKD5 FAXC FBF1 FBXL15 FBXO10 FBXO2 FBXO30 FBXO44 FBXO48 FCER1G FCMR FDX1 FDXACB1 FEM1A FEN1 FERMT3 FGFBP3 FGG FIRRM FITM1 FKBP11 FKBP4 FLAD1 FLVCR1 FMC1-LUC7L2 FN3KRP FOS FOXA3 FOXD4 FOXD4L1 FOXD4L5 FOXE3 FOXH1 FOXM1 FRA10AC1 FRMD8 FSAF1 FTL FTSJ3 FUNDC1 FUS G2E3 G6PC3 GADD45GIP1 GAL GALR2 GAR1 GART GAS2L1 GAS6 GATB GATD1 GBA1 GCLM GCNT4 GEMIN6 GEMIN7 GEN1 GFER GFOD2 GFUS GGCT GINS2 GINS3 GLA GLMN GLMP GLRX2 GLRX5 GLYCTK GNB3 GNB4 GNG3 GNL1 GNL2 GNPTG GNRH2 GPATCH1 GPATCH3 GPATCH4 GPBAR1 GPI GPR75-ASB3 GPR83 GRWD1 GSK3A GSTP1 GTF2A2 GTF2H2 GTF2H5 GTF3C5 GTF3C6 GTSE1 H1-4 H2AX H2AZ1 H2AZ2 HARS1 HAUS3 HAUS8 HCN3 HDAC8 HDGF HDGFL2 HERC2 HES6 HEXIM1 HGH1 HIBCH HIKESHI HINT1 HIRA HIRIP3 HJURP HMCES HMG20B HMGB1 HMGB2 HMGB3 HMGN2 HMGN3 HMMR HMOX1 HNRNPA1L2 HNRNPA2B1 HNRNPAB HNRNPD HNRNPH1 HNRNPH2 HNRNPM HNRNPUL2 HOXA5 HOXB5 HOXB6 HOXB8 HOXC9 HPF1 HPS1 HRAS HROB HS6ST1 HSD17B10 HSD3B7 HSP90AA1 HSPA1B HSPA8 HSPB1 HSPB8 HSPBP1 HSPD1 HSPE1 HSPH1 HTATIP2 HTR1D HTRA3 IDI1 IER3IP1 IFNE IFT22 IFT25 IFT27 IFTAP IKBIP IKBKG IL17B IL18BP ILKAP IMMP1L IMP3 IMPDH1 INO80E INTS15 IPO4 IQCE IRF3 IRX4 ISCA1 ISY1 ITGAE ITGB3BP ITIH2 ITPA JAM3 JMJD6 JOSD2 JSRP1 JTB KAT2A KATNAL2 KCNIP2 KCNK13 KCNK3 KCTD2 KCTD5 KDM4D KEAP1 KHDC1 KIAA0319 KIAA0930 KIAA1143 KIAA2013 KIF11 KIF14 KIF18A KIF18B KIF1C KIF20A KIF22 KIF23 KIF4A KIF7 KIF9 KIFC1 KISS1R KLC1 KLHDC4 KLHL42 KLK14 KNSTRN KRCC1 KRT10 KYNU L3HYPDH L3MBTL2 LACTB2 LAG3 LAGE3 LAMP1 LAMTOR1 LAMTOR4 LAMTOR5 LAS1L LAT LBX2 LDAH LIAT1 LIN7B LIN9 LLPH LMNB1 LPCAT1 LRFN4 LRIT3 LRP3 LRR1 LRRC37A2 LRRC45 LRRC46 LRRC66 LRRC69 LRRIQ3 LRRN4CL LRTM3 LRTOMT LSM1 LSM3 LSM4 LSM5 LSM6 LSM7 LSM8 LTO1 LTV1 LUC7L LUC7L3 LY6E LY9 LYAR LYG1 LYPLA2 LYPLAL1 MAD1L1 MAD2L1 MAFG MAGEB3 MAGIX MAGOH MAGOHB MANEAL MAP1A MARCKSL1 MARVELD1 MARVELD3 MATR3 MBD3 MBLAC1 MCM3 MCM4 MCM5 MCM7 MCOLN1 MDFIC ME1 MEA1 MED10 MED6 MEIG1 MEIOC MEPCE METAP1D METRNL METTL13 METTL4 MFSD1 MGAT4B MGME1 MGST1 MGST2 MICB MICOS10 MINDY4 MIS18BP1 MIX23 MKI67 MLKL MLLT11 MLXIP MND1 MOB2 MOGS MOK MORC2 MORN2 MORN4 MPC2 MPDU1 MPHOSPH10 MPHOSPH6 MPP4 MPV17L2 MRFAP1L1 MRM1 MRM3 MRO MRPL1 MRPL11 MRPL12 MRPL13 MRPL14 MRPL16 MRPL18 MRPL20 MRPL23 MRPL24 MRPL27 MRPL32 MRPL35 MRPL36 MRPL39 MRPL40 MRPL41 MRPL46 MRPL47 MRPL50 MRPL51 MRPL52 MRPL53 MRPL57 MRPL9 MRPS11 MRPS12 MRPS15 MRPS21 MRPS25 MRPS26 MRPS31 MRPS34 MRPS6 MRPS7 MRTO4 MSANTD2 MSANTD3 MSRB1 MT-ND1 MT1E MTA2 MTBP MTCL2 MTCP1 MTERF2 MTERF3 MTERF4 MTHFD2L MTRES1 MVD MYBL2 MYCBP MYL6 MYLK2 MYO18A MYO5C MYOM1 MYOM2 MZT2A MZT2B N4BP2L1 NAA10 NAA20 NAA38 NAA60 NAALAD2 NABP2 NAGPA NAP1L4 NASP NBL1 NCAPH2 NCBP1 NCBP2AS2 NCDN NCLN NCOA5 NCOR2 NDC80 NDST3 NDUFA1 NDUFA11 NDUFA2 NDUFA6 NDUFA9 NDUFAB1 NDUFAF1 NDUFAF4 NDUFAF8 NDUFB1 NDUFB11 NDUFB2 NDUFB3 NDUFB6 NDUFB8 NDUFB9 NDUFC1 NDUFC2 NDUFS3 NDUFS5 NDUFS6 NECAB1 NEDD8 NEK11 NEK2 NELFB NELFCD NENF NETO2 NEXN NFIA NGDN NGLY1 NHERF1 NHERF2 NID2 NIF3L1 NIT2 NLRP2 NMB NME1 NME5 NMI NMU NOC4L NOL10 NOL12 NOL7 NOP16 NOP56 NOP58 NOPCHAP1 NOSIP NOX1 NPIPB11 NPIPB15 NPIPB6 NPLOC4 NPR2 NPW NQO1 NR2F6 NRG4 NRGN NSFL1C NSUN2 NSUN6 NTHL1 NUBP2 NUDC NUDCD2 NUDT1 NUDT18 NUDT19 NUDT2 NUDT9 NUP107 NUP37 NUP50 NUP62 NUP85 NUTF2 NUTM2B NXF1 OAZ1 OBI1 ODAD3 OGFR OIP5 ORC6 OSCP1 OSGEP OSGEPL1 OSGIN1 OVOL2 OXCT2 OXLD1 OXTR P3H3 PA2G4 PAAF1 PABPN1 PACSIN3 PAF1 PAK1IP1 PALD1 PALM3 PARK7 PARN PARPBP PAX8 PBDC1 PBLD PCBD1 PCBD2 PCLAF PCNA PCOLCE2 PCSK7 PDAP1 PDCD5 PDCD6 PDE3B PDE6B PDE6G PDF PDSS1 PDZK1 PEBP1 PEF1 PERM1 PES1 PET100 PET117 PFDN1 PFDN4 PFDN6 PFN1 PGAM5 PGAP6 PGD PGF PGP PGS1 PHB1 PHF14 PHF5A PHKG2 PHLDA2 PHLDA3 PHOSPHO2 PHRF1 PHTF1 PHTF2 PIERCE1 PIF1 PIGG PIGQ PIGW PIH1D2 PIK3R3 PIMREG PIN1 PIN4 PINX1 PIR PITHD1 PKMYT1 PKN3 PLAC8L1 PLEKHJ1 PLK1 PMF1 PMPCA PMVK PNLDC1 POC1A PODNL1 POLA2 POLD2 POLE2 POLE3 POLN POLR2E POLR2I POLR2J POLR2J3 POLR2K POLR2L POLR3F POLR3H POLR3K POMP POMZP3 POP1 POP4 POP5 POP7 POPDC2 PPAN PPDPF PPIA PPIE PPIF PPIH PPM1G PPME1 PPP1R12C PPP1R14B PPP1R16A PPP1R3E PPP2R2D PPT2 PPWD1 PRDX1 PRELID1 PRIM2 PRKAR1B PRMT3 PRMT7 PRPF18 PRPF19 PRPF3 PRPF31 PRPF38A PRPF6 PRR13 PRR14 PRR19 PRR22 PRR5 PRR7 PRRX2 PSENEN PSMA1 PSMA2 PSMA3 PSMA4 PSMA5 PSMA6 PSMA7 PSMB1 PSMB10 PSMB2 PSMB3 PSMB4 PSMB5 PSMB6 PSMB7 PSMC2 PSMC3 PSMC4 PSMC5 PSMC6 PSMD1 PSMD11 PSMD12 PSMD13 PSMD14 PSMD2 PSMD3 PSMD4 PSMD6 PSME2 PSME3 PSMG1 PSMG3 PSMG4 PSRC1 PTCD1 PTGES2 PTGES3 PTMS PTRH2 PTTG1 PUS1 PWWP2B PXMP2 PYGM PYM1 QRICH2 QSER1 QTRT1 R3HCC1 RAB13 RAB36 RAB5C RAB5IF RABEP2 RABL6 RAD51 RAD51C RAD54B RAMAC RAN RANBP1 RANGAP1 RANGRF RAPGEF6 RAPSN RASGRF2 RASSF1 RASSF7 RBKS RBM14 RBM17 RBM19 RBM25 RBM34 RBM38 RBM42 RBM45 RBM8A RBP7 RBX1 RCBTB2 RCC1 RCC1L RDH14 RECQL4 REP15 RETREG2 REX1BD REXO2 RFC2 RFC4 RFPL2 RFWD3 RGPD5 RGS19 RGS5 RHBDD3 RHNO1 RIDA RIOK2 RIOX1 RIT1 RNASEH2B RNASEH2C RNF135 RNF208 RNF25 RNF7 RNF8 RNFT2 ROM1 ROMO1 RP9 RPA3 RPL22L1 RPL26 RPL26L1 RPL36AL RPP25 RPP30 RPP38 RPS10 RPS19BP1 RPS27L RPS6KA4 RPUSD1 RRP1 RRP15 RRP36 RRP7A RRS1 RTKN RTN4IP1 RUMY3 RUMY4 RUVBL1 RWDD1 RYR3 S100A10 S100A2 SAC3D1 SACK1E SACK1H SAFB SAFB2 SAMD10 SAP30 SAP30BP SAP30L SAPCD2 SARNP SART1 SCAF1 SCAMP3 SCAND1 SCARA3 SCLT1 SCLY SCRIB SDF2 SDHAF2 SDSL SEC61B SEC61G SELENOW SEPHS1 SERF2 SERGEF SERHL2 SERTAD1 SF3A3 SF3B4 SFN SFSWAP SFXN4 SFXN5 SGIP1 SGO1 SGO2 SH2B1 SH2B2 SH3BGRL3 SH3BP5L SHBG SHCBP1 SHISA8 SHLD3 SHOC1 SHPK SIRPA SIRT7 SIVA1 SKA3 SLC16A14 SLC19A1 SLC25A10 SLC25A13 SLC25A14 SLC25A21 SLC25A22 SLC25A28 SLC25A34 SLC25A53 SLC30A6 SLC35A4 SLC35B3 SLC38A6 SLC38A7 SLC39A3 SLC43A2 SLC43A3 SLC51A SLC52A1 SLC52A2 SLC5A11 SLC61A1 SLC66A2 SLC6A13 SLC6A8 SLC7A6 SLCO1B3 SLCO6A1 SLF1 SLIRP SLN SLX9 SMG5 SMIM10L1 SMIM12 SMIM26 SMIM30 SMIM8 SMN1 SMN2 SMO SMPX SMTN SNAPC4 SNAPC5 SNF8 SNORC SNRNP25 SNRNP35 SNRNP40 SNRNP70 SNRPA1 SNRPB SNRPB2 SNRPC SNRPD1 SNRPD3 SNRPE SNRPF SNRPG SNX21 SNX32 SOD1 SORBS3 SOX15 SOX18 SOX7 SP5 SP6 SPAG5 SPATA17 SPATA33 SPC24 SPC25 SPDL1 SPDYA SPDYE12 SPDYE3 SPEF1 SPEM2 SPIB SPIN2B SPINDOC SPOUT1 SPP1 SPR SPRN SPRYD4 SQOR SREK1 SREK1IP1 SRP14 SRP9 SRRT SRSF1 SRSF2 SRSF3 SRSF5 SRSF7 SRSF8 SS18 SS18L2 SSB SSBP1 SSNA1 ST8SIA5 STAC3 STARD6 STIMATE STIP1 STK36 STMN1 STS STXBP5 STYXL1 SUB1 SUGT1 SUMO1 SUPT4H1 SURF2 SURF6 SUV39H1 SUV39H2 SV2A SYK SYNE4 SYNJ2BP TACC3 TACO1 TAF11 TAF15 TAF7L TALDO1 TAMALIN TAMM41 TARBP2 TARDBP TATDN1 TATDN2 TAX1BP3 TBC1D24 TBC1D3D TBC1D7 TBR1 TBX18 TCAP TCOF1 TCP1 TCTA TDP2 TEDC1 TEDC2 TELO2 TENT4A TERT TESK1 TEX261 TEX30 TFAP2E TFAP4 TFEB THAP10 THOC3 THOC7 THSD1 TICRR TIMCC TIMM13 TIMM21 TIMM22 TIMM23 TIMM29 TIMM8A TIMM8B TIPIN TK1 TLCD1 TLCD3A TLNRD1 TLX3 TM2D2 TMA16 TMA7 TMED6 TMEM11 TMEM115 TMEM121B TMEM126A TMEM126B TMEM129 TMEM138 TMEM14A TMEM160 TMEM165 TMEM187 TMEM190 TMEM203 TMEM208 TMEM234 TMEM238 TMEM240 TMEM54 TMEM70 TMEM81 TMEM86B TMPO TMSB15A TMSB4Y TMT1B TMUB1 TNFSF9 TNIP2 TOLLIP TOM1 TOMM40 TOMM5 TOMM7 TONSL TOP3B TOR3A TOX4 TP53I3 TPGS1 TPH1 TPI1 TPM2 TPRKB TRADD TRAF2 TRAIP TRAPPC1 TRAPPC2B TRAPPC2L TRAPPC3 TREML4 TREX1 TREX2 TRIAP1 TRIM11 TRIM26 TRIM27 TRIM28 TRIM41 TRIM47 TRIM52 TRIM59 TRIM69 TRIM7 TRIP13 TRIR TRMT1 TRMT10C TRMT112 TRMT61A TRMU TRNAU1AP TROAP TRPM2 TSFM TSPAN17 TSR2 TSR3 TSSC4 TTC1 TTC12 TTC22 TTC4 TTF1 TUBA4A TUBB TUBB2A TUBB4B TUBB6 TUBG1 TUBGCP5 TUG1 TUSC2 TUT1 TXN TXNDC15 TXNDC17 TXNL1 TXNRD2 TYMS TYW3 U2AF1 U2AF2 UBE2F UBE2G2 UBE2J2 UBE2L3 UBE2M UBE2S UBE2T UBE2V2 UBFD1 UBL5 UBP1 UBTF UBXN1 UBXN11 UCK1 UCP3 UFC1 UFD1 UMPS UNC119 UNKL UPF3B UQCC3 UQCC4 UQCC5 UQCR10 UQCR11 UQCRB UQCRFS1 UQCRQ URGCP URM1 UROD USB1 USP40 UTP11 UTP3 VAC14 VAMP8 VARS2 VCF2 VDAC3 VEGFD VMA12 VPS29 VPS33A VPS4A VRK1 VWA1 WASHC1 WASHC2C WDR4 WDR46 WDR5 WDR53 WDR62 WDR74 WDR77 WDR81 WDR83 WDR83OS WFDC3 WNT3A WRAP53 WRNIP1 XKR3 XPO6 XRCC2 XRCC3 XRCC4 YAE1 YJU2 YKT6 YTHDC1 YWHAH ZACN ZBED11 ZC2HC1C ZC3H3 ZC3HC1 ZCWPW1 ZDHHC12 ZDHHC14 ZDHHC16 ZFAND2A ZFP41 ZFY ZGLP1 ZGPAT ZGRF1 ZMAT2 ZMYND19 ZNF107 ZNF112 ZNF138 ZNF174 ZNF189 ZNF205 ZNF248 ZNF251 ZNF263 ZNF276 ZNF296 ZNF302 ZNF32 ZNF326 ZNF358 ZNF37A ZNF410 ZNF428 ZNF444 ZNF480 ZNF488 ZNF503 ZNF511 ZNF512 ZNF544 ZNF547 ZNF559 ZNF575 ZNF576 ZNF577 ZNF589 ZNF594 ZNF670 ZNF680 ZNF688 ZNF695 ZNF703 ZNF708 ZNF721 ZNF738 ZNF76 ZNF771 ZNF787 ZNF789 ZNF804A ZNF84 ZNF91 ZNF92 ZNHIT1 ZNRD2 ZSWIM9 ZWILCH ZWINT
Column: 41598_2018_34855_MOESM3_ESM.xlsx-T24-Unnamed_10
Caption: The distribution of DEGs from safranal treatment with selected time points (1**2**)  Table 2

Genes (9): ACTB BAK1 CASP7 CX3CL1 DAPK1 HPRT1 IL1R2 IL2RB SPP1
Column: 41598_2018_34855_MOESM3_ESM.xlsx-Primer_for_qPCR-Unnamed_0
Caption: The distribution of DEGs from safranal treatment with selected time points (1**2**)  Table 2

Genes (7): BAK1 CASP7 CX3CL1 DAPK1 IL1R2 IL2RB SPP1
Column: 41598_2018_34855_MOESM3_ESM.xlsx-Primer_for_qPCR-Unnamed_1
Caption: The distribution of DEGs from safranal treatment with selected time points (1**2**)  Table 2

Genes (243): ACBD7 ACLY ACOX2 ADSL ADSS2 AGAP1 AGBL5 AHCY AKR1B1 ALDH7A1 ANK3 ANTXR1 ANXA1 APEX1 ARHGAP33 ASNS ATP1A1 ATP1A3 BDH2 BORA BRSK2 BUB1B BZW2 CADPS2 CALD1 CCDC74A CCNA2 CCNB1IP1 CCNF CD320 CDC20 CDC25C CDC7 CDCA3 CDCA4 CDCA7 CDKAL1 CDKN2A CDT1 CHD1L CHEK2 CIT CKAP2 CKAP2L CKAP5 CKB CLASP2 CNTNAP1 COL17A1 COMMD2 COQ2 CORO1A CPNE7 CRACD CSNK1G2 CTPS1 CYB5R4 DBF4 DCK DDN DDOST DDX11 DDX18 DELE1 DHRSX DIRAS3 DLAT DMKN DNA2 DNAAF3 DNER DPYSL2 DPYSL3 DUSP6 DUSP9 EEF1A1 EGR3 EIF3A EIF4B ENO1 ENOSF1 ERMAP ERRFI1 FAM107B FANCI FBRSL1 FBXL14 FBXO5 FSD1 GAL GAMT GANAB GAS2L3 GPT2 GTF2H3 GTPBP6 GTSE1 H2AC20 HADH HASPIN HAUS4 HNRNPA1 HNRNPA1L3 HNRNPD HNRNPUL1 IFIT2 IFT122 IFT52 IL17RB IPO5 IQCK IQGAP3 ISL2 ITPR3 KAT5 KCNQ2 KIF18B KIF23 KIF2C KIRREL2 KISS1R KLF6 KRT16 KRT80 LMNB1 LMNB2 LRP4 LUC7L2 MACROH2A2 MAP3K15 MCRS1 MICU2 MIF MKI67 MKX MRPL3 MRPL48 MRRF MTHFD1 MTHFD1L MTHFD2 MTREX MTRR MYL6B MYO19 MYOF MZT1 NBN NCAPD2 NCAPD3 NCAPG2 NEIL3 NHEJ1 NME1-NME2 NOS3 NT5DC1 NTSR1 NUDCD1 NUDT15 NUP210 NUP35 NUSAP1 OAS3 ODF2 PARP1 PBK PCNP PEMT PEX2 PFAS PFKM PHPT1 PIGB PIM1 PIMREG PLAAT4 PLK1 PLSCR1 PMEL PMEPA1 POC1A POGLUT1 PRDM1 PRMT1 PROM2 PRR11 PTCD3 RABEPK RAC3 RACK1 RBMX RGS3 RHNO1 RNF41 RPL32 RPL5 RPL7A RPS18 RPS2 RPS3A RPS5 RPS9 RTEL1 SARS2 SCD SCFD2 SGO1 SHMT1 SHMT2 SLC25A6 SLC2A1 SLC39A14 SMARCAD1 SORD SPC25 SPIN1 SRGAP2B SSRP1 TBCD TCF25 THG1L TIMELESS TKT TMEM106C TMEM132A TMEM18 TPD52 TRIP13 TRPV4 TSC22D3 TUBGCP3 U2AF1L4 UHRF1 ULBP1 UTP4 WARS2 WDR35 XPO7 XRN2 YEATS4 ZBED3 ZBED8 ZNF511
Column: 41598_2018_34855_MOESM2_ESM.xlsx-Gene_profile_14-gene
Caption: together based on similarity to form clusters of significant profiles. Of the 50 profiles, **1**  Table 1

Genes (1017): ABCA2 ABCA3 ABCC3 ABCC4 ABCE1 ABCG2 ABHD10 ABLIM2 ABRAXAS1 ABTB3 ACAA2 ACAD11 ACADM ACADSB ACAP3 ACBD4 ACE ACSL5 ACSM3 ACTL6A ACTR1B ACY1 ADAM11 ADAM19 ADAMTS14 ADAMTS2 ADAMTS7 ADGRA2 ADGRA3 ADGRB2 ADGRE2 ADGRF1 ADGRG1 ADGRL1 ADIRF ADRB1 ADSS1 ADTRP AGRN AIF1L AIMP2 AIP AK2 AK4 AKAP1 AKAP12 AKNA AKR1A1 AKR7A2 ALDH18A1 ALDH1A3 ALDH3A1 ALDH6A1 ALDOC ALOX5 AMN AMT ANGPT2 ANGPTL6 ANKRD20A1 ANKRD22 ANO1 ANO8 ANO9 AP1M2 APBB3 APEH APIP APOBEC3H APRT AREG ARG2 ARHGAP11A ARHGAP18 ARHGDIB ARHGEF19 ARHGEF28 ARHGEF4 ARL2 ARPIN ARRB1 ARSG ARTN ASB9 ASIC1 ASMTL ATG16L2 ATIC ATP2C2 ATP5F1D ATP5MC1 ATP6V1C2 ATP8B2 ATP9B ATRAID AZGP1 B9D1 BACE2 BAIAP3 BBS2 BCKDHB BCL2L1 BEAN1 BEGAIN BEX3 BHLHA15 BHLHE40 BICDL2 BMP6 BMP8A BOD1 BOP1 BPHL BST2 BTBD2 BTN3A1 BUB3 C1QL1 C1QTNF1 CA12 CA5B CACNA1G CACNA1H CAD CALB2 CAMK1D CARMIL2 CAV1 CCDC138 CCDC24 CCDC3 CCDC40 CCDC57 CCDC74B CCDC78 CCL5 CCNI CCNP CD164L2 CD22 CD24 CDA CDC42EP5 CDH15 CDH3 CDK10 CDK18 CDON CENPA CENPP CEP83 CGB2 CGREF1 CHAC1 CHCHD6 CHID1 CHRD CHRM4 CHST13 CIBAR1 CITED4 CKLF CKMT1A CKMT1B CLCNKB CLDN3 CLDND2 CLMN CLPSL2 CLUH CLUL1 CLYBL CNFN CNTRL COCH COLGALT1 COMMD10 COMMD3-BMI1 COMTD1 COPG2 CORO2A COX10 COX18 COX6B2 CPLX1 CPM CPN1 CR2 CRACR2B CRTAP CRYM CSPG4 CTSH CTXN1 CUTA CXCL1 CXCL3 CYBA CYP24A1 CYP27B1 CYP4F12 CYRIA DAPP1 DARS1 DBP DCAF4 DCLK1 DCPS DDX19B DDX21 DECR2 DEPTOR DES DGAT2 DHCR7 DHDH DHODH DHPS DHRS12 DHRS3 DHTKD1 DIAPH2 DIMT1 DIPK1B DLG3 DMAC2L DMBX1 DNAAF5 DNAJC12 DNM1 DPM3 DPP4 DPP7 DPYSL5 DRAM2 DRD1 DUSP4 DYSF E2F5 E2F8 EBI3 EBPL ECH1 EEF2K EFHD1 EGFL7 EHBP1 EID1 EIF4A2 ELFN1 ELFN2 ELMO3 ELOVL6 EMID1 EML4 ENO2 ENTPD2 EPHX2 ERCC2 ERGIC1 ERLIN1 ETHE1 ETV4 EVL EXOSC2 EXOSC5 F2R FA2H FABP6 FADS1 FADS3 FAM117B FAM13A FAM167A FAM81A FAM86B1 FAM86B2 FARP1 FBL FBLIM1 FBLN5 FBXW8 FCGRT FERMT1 FGD3 FGF19 FGFBP1 FGFR2 FGFR4 FGGY FHAD1 FHL1 FHOD3 FIBCD1 FKBP10 FLT3LG FMNL2 FN1 FOLR1 FOXO6 FUT3 FXYD1 FXYD3 FXYD6 FZD4 GABRD GAD1 GALE GALNT18 GALNT9 GALT GARIN5A GART GAS7 GCAT GCDH GCK GCSH GDF15 GEMIN2 GEMIN5 GFPT2 GFY GLG1 GMDS GNB1L GNB5 GNG4 GNG7 GPAT2 GPC2 GPD1L GPR15 GPR160 GPR173 GPR35 GPSM2 GPX1 GRB14 GREB1 GRHL3 GRIN1 GRK6 GSAP GSDMD GSTK1 GSTO2 GSTT2 GSTT2B GTPBP8 GUF1 GXYLT2 H1-0 H2AC25 H4C11 HAGHL HAS3 HBA1 HBA2 HCFC1R1 HDHD5 HEATR3 HEATR6 HEBP1 HEPH HERC5 HERPUD1 HES4 HESX1 HEXD HJURP HK2 HLA-C HLA-DRB3 HLTF HMBS HMG20B HMGA1 HOOK2 HPCAL4 HS3ST1 HSD11B1L HSD11B2 HSD3B7 HSDL2 HSF4 HSH2D HSPA5 HSPG2 HYAL1 HYKK ICAM1 ICAM5 IDH2 IDUA IFI30 IFIT1 IFIT3 IFITM1 IFITM2 IFNL1 IFNL2 IFRD2 IFT140 IFT81 IGSF11 IGSF9 IL20RB IMP4 IMPA2 IMPDH2 ING5 INO80C IRF2BPL ISOC2 ITGAX ITPRID2 IVNS1ABP IZUMO4 JAK3 JARID2 JDP2 JPH1 KAZN KCNF1 KCNH3 KCNJ11 KCNQ1 KCNQ4 KDELR3 KIAA0040 KIF17 KIF21B KITLG KLF15 KLK1 KLK7 KLK8 KLRC4-KLRK1 KLRK1 KPTN KRT19 KRT23 KRT7 KRT81 KRTAP2-1 KRTAP2-2 KRTAP2-4 KYAT1 LAMB1 LAMC3 LARGE2 LCK LCLAT1 LCN2 LDLRAD3 LEMD1 LGALS1 LGALS7 LGALS7B LGI3 LGR4 LHPP LHX6 LIG3 LIMCH1 LIME1 LIPA LIPG LIX1L LMO2 LOXL2 LPAR3 LPCAT4 LRAT LRP8 LRRCC1 LSM12 LSS LTBP1 LURAP1L LYPD5 LYPD6 LYRM4 MACROD1 MAGI1 MAML3 MANBA MAOA MAOB MAP3K5 MAPK12 MAPK15 MAPK8IP1 MAPKAPK3 MARS2 MAT1A MATN2 MCAM MCCC2 MCOLN2 MDH2 MECR MEIOSIN METAP1 METAP1D MEX3A MFAP2 MFNG MGMT MIA MICAL2 MINK1 MIPOL1 MLLT10 MLPH MLST8 MMAB MMACHC MMEL1 MMP11 MMP17 MMP28 MN1 MORN1 MOV10 MOXD1 MPHOSPH9 MPI MRAP2 MRC2 MRI1 MROH1 MRPL28 MRPL42 MRPL54 MS4A15 MSH2 MSH5 MSI2 MT-CO1 MT1F MT1X MT2A MTAP MTSS1 MXD3 MXI1 MYBBP1A MYCL MYL5 MYLK MYRF MYZAP NAGLU NARS2 NAT16 NBEAL2 NCAM1 NCMAP NDC1 NDRG2 NDUFA7 NECTIN4 NEK6 NEURL1 NEURL1B NFE2L3 NFIX NGEF NIPSNAP1 NIPSNAP2 NKAIN1 NLE1 NLN NLRP5 NMB NME2 NME3 NMNAT3 NOB1 NOC3L NOL6 NOTUM NOXA1 NPAS2 NPM3 NRBP2 NREP NSMCE1 NT5E NT5M NUDT14 NUDT8 NUFIP1 OAF OAS1 OASL OBSL1 ODAD1 ODAD2 OGDHL OGFOD3 OLFML2A OLFML3 ONECUT3 ORAI2 ORM1 OTUD6B OXA1L OXNAD1 P2RX5 PABIR2 PACS2 PACSIN1 PADI2 PADI3 PAFAH1B3 PAK1IP1 PAM16 PAQR5 PARD6A PARP8 PARVB PBX1 PCBP3 PCCA PCCB PCDH7 PCK2 PCMTD2 PCSK6 PCSK9 PCYT2 PDE2A PDE4B PDE9A PDIA4 PDIA5 PDK1 PDP1 PDZD7 PECR PER2 PEX7 PGGHG PGM1 PHC1 PHLDB2 PIK3C2B PIK3R2 PITPNC1 PKP4 PLA2G4A PLAC1 PLAU PLCB2 PLCB3 PLEKHG2 PLEKHG4 PLS1 PMS1 PNPT1 PODXL PODXL2 POLR1E POLR3G PON2 PON3 PPAT PPM1J PPP1R1A PPP3CA PRAG1 PRDX4 PRELID2 PRF1 PRKCG PRKX PRODH PROM1 PRPF40B PRPS2 PRR36 PRR5-ARHGAP8 PRR7 PRTN3 PRXL2A PSIP1 PSMB10 PSME1 PSMG1 PSPH PSTK PSTPIP2 PTCD2 PTGDS PTGR2 PTGS1 PTH2 PTMA PTP4A3 PTPN2 PTPRF PTPRU PUS7 PWP2 PYGL PYROXD2 QPCTL QSOX2 QTMAN RAB26 RAB29 RAB3A RAB3D RAI14 RAP1GAP RAP1GAP2 RASD2 RASGEF1C RASGRP2 RASSF4 RBBP8 RBFA RBL2 RBP1 RCAN2 RCAN3 RCCD1 RCOR2 RDM1 REEP2 RENBP RET RGS16 RHBDF2 RHOBTB1 RHPN1 RIPK2 RND2 RNF144A ROPN1B RPF2 RPIA RPL12 RPL13 RPL4 RPP40 RPS15A RPS24 RPS6 RPS6KA2 RPS6KA5 RPS6KL1 RRM2 RRP9 RSL1D1 RUMY1 RUMY2 RUMY3 RUMY4 RUVBL2 S100A14 S100A3 S100A4 SAMD1 SAMD13 SAMD3 SARDH SAT1 SCAI SCAMP5 SCARB1 SCG2 SCN4A SCNN1A SCUBE1 SDAD1 SDHAF3 SECISBP2 SELENOP SEMA3A SERBP1 SERPINA1 SERPINA5 SERPINE1 SETD4 SFI1 SFXN2 SGF29 SGPP2 SGSM1 SH3GL3 SH3GLB2 SHC2 SHD SHF SIAE SINHCAF SIRT5 SKIC8 SLC12A8 SLC16A5 SLC17A9 SLC22A31 SLC25A15 SLC25A40 SLC27A1 SLC27A5 SLC29A1 SLC29A2 SLC29A4 SLC2A4 SLC35D4 SLC35F3 SLC37A4 SLC39A11 SLC39A3 SLC39A8 SLC43A1 SLC44A1 SLC5A1 SLC60A1 SLC66A3 SLC68A1 SLC6A16 SLC7A2 SLC9A5 SLPI SMAD6 SMARCA1 SMARCA4 SMARCD3 SMIM19 SMPDL3B SMYD2 SMYD3 SMYD5 SNAPC1 SNCG SNED1 SORL1 SORT1 SOX4 SOX8 SOX9 SPAG7 SPATA20 SPIN4 SPIRE2 SPNS3 SPRR2D SPRY1 SRMS SRP72 SRPX SSBP2 SSBP4 SSH3 SSTR5 ST3GAL5 ST6GAL1 STARD8 STAT6 STC2 STEAP3 STK33 STK39 STMN3 STN1 STX10 SUCLG2 SULT2B1 SUMF2 SUMO3 SUSD3 SUSD4 SYN1 SYNE3 SYNPO SYT1 SYT5 SYT7 SYTL1 SYTL3 TACSTD2 TAF1B TAF4B TAFA3 TAGLN2 TBC1D14 TBC1D5 TBC1D8 TCEA2 TCF21 TCF3 TCFL5 TESC TESMIN TEX19 TGM2 THOC6 THOP1 THRA THYN1 TIMM9 TIMP3 TKFC TLE6 TLR5 TM4SF18 TMC4 TMCO6 TMED4 TMEFF1 TMEM125 TMEM158 TMEM160 TMEM181 TMEM191B TMEM191C TMEM231 TMEM39B TMEM52 TMEM53 TMEM59L TMEM69 TMEM8B TMEM91 TMIE TMPRSS13 TMPRSS4 TMTC4 TNFRSF18 TNFRSF21 TNFRSF6B TNFRSF9 TNFSF18 TNIK TNNC1 TNS4 TPCN1 TPD52L1 TRAF7 TRAPPC9 TRDMT1 TRIM65 TRIOBP TRIT1 TRPV6 TSC22D1 TSPAN18 TSPAN2 TSPAN4 TSPO TSSK3 TTC19 TTC27 TTC31 TTLL12 TTYH2 TUBB TXNDC5 TXNL4A TYMP UBE2L6 UBE3D UCKL1 UNC13A UNC13D UNC5A UNC93B1 UQCC2 URB1 UROS USE1 USF2 USH1G USP13 USP18 USP48 UTP18 VASH1 VASH2 VEGFB VGF VILL VIPR1 VSNL1 WDR12 WDR3 WDR36 WDR4 WDR43 WDR5 WDR54 WNT10B WNT11 WNT16 WNT4 WNT7A XTBD1 XXYLT1 YIF1B ZBTB25 ZCCHC12 ZDHHC2 ZDHHC8 ZMYM3 ZMYND15 ZNF146 ZNF22 ZNF33B ZNF395 ZNF467 ZNHIT6
Column: 41598_2018_34855_MOESM2_ESM.xlsx-Genes_Profile_0-gene
Caption: together based on similarity to form clusters of significant profiles. Of the 50 profiles, **1**  Table 1

Genes (407): ABHD4 ACRBP ACYP1 AFTPH AIDA AK6 AKR1B10 ALG13 ALG8 ANKRD23 ANKRD54 ANKS1B ARFIP1 ARPC5L ATG3 ATP5F1E ATP5MK ATP5PF ATP6V0B ATP6V1D BABAM1 BAX BAZ1A BCAP31 BECN1 BICD1 BRAP BRCC3 BRMS1 BSCL2 BSG CACUL1 CASP8AP2 CBX5 CCDC121 CCDC174 CCDC28A CCDC88B CCL25 CCP110 CCSER2 CD101 CD14 CDC26 CDK5RAP1 CDRT4 CEBPZ CEMP1 CEP89 CERS1 CFP CHCHD7 CIAO2A CIRSR CLHC1 CLTB CMC2 CNIH4 CNPY2 CNST COL7A1 COLQ COP1 COPS9 COX16 COX17 COX6C COXFA4 CREBRF CRNKL1 CRTC2 CRYGS CTNNBL1 CTSD CUL3 DCTN1 DDI2 DDX24 DEF8 DENND4A DNAJB2 DNAJC2 DNTTIP2 DROSHA DUSP3 EED EEF1D EIF1AY EIF4EBP3 EIF5B ELOC ELOF1 EMC7 ENY2 EPG5 ERAL1 ERCC5 ERGIC2 ERICH2 ERVK3-1 FAM120AOS FAM209A FAM209B FANCG FANCL FARS2 FASTKD1 FBXO22 FER FKBP11 FKTN FMR1 FRA10AC1 FRG1 FTH1 FTL G6PC3 GADD45G GATB GBA1 GLMP GLRX2 GNGT1 GNPTG GOLGA5 GPN2 GPS2 GSK3B H2AC18 H2AC19 H2BC5 H3C10 H4C5 HCCS HEXB HNRNPR HRAS HYCC2 HYPK IFT74 IGFBP7 INAFM2 ING2 INKA2 IPO13 IRAK1 IRF3 KCNE5 KIF27 KIN KRT10 KTI12 LAT LEPROT LLPH LRRC37A3 LRTOMT LSM5 LSM8 LSMEM1 LUC7L3 LYG1 MAD1L1 MARK3 MBLAC1 MCOLN1 MCTS1 MDFIC MEA1 MEIG1 METTL13 MGARP MID2 MMP24 MOB4 MORC2 MORN2 MPC2 MRPL32 MRPL33 MRPL51 MRPS18C MT-ND1 MT-ND2 MT-ND6 MTHFS MTIF3 MUSTN1 MYL6 NAA20 NCBP2AS2 NCLN NDUFA1 NDUFA12 NDUFA5 NDUFA6 NDUFB2 NDUFB3 NDUFB6 NDUFB9 NDUFC1 NEDD4L NEDD8 NFKBIE NGDN NKAP NME7 NRDC NRDE2 NUP214 NVL ORMDL1 OSGEP OSGIN2 OTULIN OXCT2 PABPN1 PALS1 PARG PARP6 PEPD PET100 PEX13 PFDN4 PHAX PHC3 PHF14 PIGG PIGQ PIH1D2 PJA1 PKNOX1 PLAA PLGLB1 PMFBP1 POLN POLR1F POLR2F POLR2K POLR2L POMZP3 PPIE PPIG PPM1B PPP1R12C PRKD2 PROSER1 PRPF18 PRR13 PRR14 PRRT3 PSENEN PSMB1 PSMD1 PSMD11 PSMD13 PTPN21 PTPRCAP PTRH2 QSOX1 RAB13 RAD1 RAP1A RASD1 RASSF1 RBKS RBM14-RBM4 RBM17 RBM34 RBM8A RBMX2 RC3H2 RECQL4 RESF1 RFK RGS5 RIOK2 RIOK3 RNASEH1 RNASEH2C RND1 RNF10 RNF103-CHMP3 RNF168 RNF7 RP9 RPAP3 RPS19BP1 RPS27L RPS6KB1 RRAD RSPH10B RSRP1 RWDD3 SAP30 SARNP SAV1 SBSN SDSL SELPLG SERPINI1 SESN1 SF3B6 SFXN5 SLA2 SLC30A5 SLC39A7 SLU7 SMAD5 SMIM8 SMN1 SMN2 SMPD1 SNAPC5 SNF8 SNRPD3 SNRPF SNRPG SOD1 SP140L SPNS1 SPP1 SREK1IP1 SRP19 SS18L2 SSBP1 SSX1 STOML1 STRAP STX4 SUPT5H SUPV3L1 SURF2 SYAP1 SYF2 SYNJ2BP SYT15 TAF3 TAF9 TBC1D12 TBK1 TCAP TCEAL9 TCP10L TEP1 TEX14 TEX30 TFEB THADA THAP1 THAP3 THUMPD3 TIMM8B TMA7 TMEM126A TMEM14A TMEM240 TRIAP1 TRMT6 TSSC4 TTF1 TUBGCP2 TUSC2 TXNRD2 UBE2K UBL5 UBXN1 UBXN11 UFD1 ULK4 UPK3BL1 UROD USP15 UTP23 UTP3 VAC14 VAMP8 VPS11 VPS4A VTI1B WBP4 WDR53 WDR70 WDR83 WRAP53 ZBED11 ZBTB35 ZC2HC1C ZC3H14 ZFTRAF1 ZGLP1 ZMAT2 ZMYM5 ZNF160 ZNF28 ZNF283 ZNF317 ZNF350 ZNF383 ZNF394 ZNF431 ZNF487 ZNF701 ZNF761 ZNF808 ZNF81 ZRSR2
Column: 41598_2018_34855_MOESM2_ESM.xlsx-Gene_profile_35-gene
Caption: together based on similarity to form clusters of significant profiles. Of the 50 profiles, **1**  Table 1

Genes (462): AAGAB ABHD13 ABHD16B ABHD3 ABHD5 ABI1 ABRAXAS2 ACSL3 ADM ADPGK ADRM1 AFG2A AGO3 AIFM2 ALKBH3 ALS2 AMMECR1 ANKRA2 ANKRD42 APPBP2 APTX ARHGAP17 ASB8 ATG14 ATG4A ATOSA ATP6V0A1 ATP6V1C1 ATP6V1E2 AUP1 BARD1 BCL6 BLTP3B BLZF1 BPGM BROX BTBD10 BTN2A1 BUD31 C2CD3 CAB39L CCAR1 CCDC127 CCDC186 CCT2 CCT8 CD2BP2 CD72 CDC123 CDC37L1 CDC73 CDK8 CDKL3 CDKN2AIP CEBPD CENATAC CFAP184 CFAP53 CHIC2 CLN8 CLU COPS5 COQ10B CPNE8 CRADD CREM CSNK1G1 CSRNP2 CSTF3 CTDP1 CTR9 CTTNBP2 CWC27 CYB561D1 CYB5D2 CYLD DCTN5 DCUN1D1 DDX23 DDX52 DHRS9 DHX29 DIABLO DNAJB14 DNAJC7 DNAJC9 DOK3 DYNC1LI1 EAF1 EAPP EDRF1 EFCAB10 EGLN1 EID2 EIF1AD EIF2S1 EIF3J EIF4A3 EIF4EBP2 ELL ENTPD7 ERICH5 ETNK1 EXOSC6 EYA3 FAM111A FAM161B FAM199X FAM217B FAM219A FAM32A FAM53B FANCM FBXL3 FBXO10 FBXO7 FDX1 FHIP2A FIP1L1 FKBP15 FNIP2 FUBP1 FUNDC1 GADD45B GALNT1 GALR2 GCC1 GCNA GID8 GIN1 GLE1 GLS GNPDA2 GPATCH1 GPATCH11 GPATCH3 GPR75-ASB3 GTF2B HARS1 HAUS3 HIBCH HIPK3 HNRNPLL HOMER2 HUS1 HYCC1 IL6ST INAFM1 INTS12 IP6K1 IPPK ISCA1 ITSN2 KANSL1L KCTD10 KCTD5 KIAA1143 KIFBP KLHL18 KLHL21 LAMP1 LAMTOR3 LCAT LETM2 LINS1 LMAN2L LNPK LRRC49 LRRFIP2 LSM1 LSM3 LY9 LYRM2 MAFG MAGEA3 MAGEA6 MAGOH MAP1LC3B MAP3K7 MAPK1IP1L MBD1 MBD2 MBIP MED10 MED18 MED20 MED21 MED26 MED31 MEPCE METRNL METTL16 MFAP1 MICA MOK MON1B MPHOSPH10 MRFAP1L1 MRM3 MRPL39 MRPS31 MSANTD2 MTA2 MTERF2 MTF1 MTMR9 MTRF1L MYL11 NAA30 NBL1 NECAP2 NEK7 NGRN NHLH1 NIPBL NKX6-2 NMI NMNAT1 NOL10 NPAT NSA2 NSFL1C NSMCE3 NSUN3 NUDC NUTM2B NXF1 OAZ3 OSGIN1 OTUD5 OTUD7B PAK2 PBLD PCDHGC3 PEA15 PGBD1 PHACTR4 PHF5A PHTF1 PIBF1 PIK3R4 PITHD1 PITRM1 PLGLB2 PLOD1 PLRG1 PNP PNPLA8 POLR3F POM121C POPDC2 PPM1A PPP1R1C PPP2CB PPP2R5E PPP3CC PRDM2 PRDM4 PRKAB1 PRPF8 PSMA1 PSMA2 PSMA4 PSMA6 PSMC3IP PSMC6 PSMD10 PSMD14 PSMD2 PSMD6 PSME3IP1 PUS3 QSER1 R3HCC1L RAMAC RAMACL RBAK RBBP6 RBM15 RBM48 RBSN RCHY1 RDH10 RELT REM2 RFPL4A RFPL4AL1 RHBDD3 RHEB RIC8B RIT1 RNASEL RNF103 RNF14 RNF146 RNF6 RNF8 RNFT2 RO60 RPP30 RTCA RYBP SAP30BP SARAF SBDS SCAF4 SCYL2 SDHAF2 SEC11A SEC16A SELENOK SERP1 SERPINB8 SFN SGK1 SH3BP5L SH3GL1 SHOC2 SLAIN2 SLC16A14 SLC25A46 SLC25A53 SLC41A2 SLC4A1AP SLC66A2 SLC6A13 SLC9A1 SMARCA2 SMOX SNAI1 SNRNP40 SNRPB2 SNX11 SNX19 SOS1 SP6 SPATA2 SPRTN SRPX2 SRRT ST7 STAM STK17A STK35 STX11 STX3 STXBP5 SUB1 SUGT1 SUPT7L TAF13 TAF9B TARS1 TBC1D15 TBCA TBP TDP2 TENT4B TENT5C TERF2IP TGOLN2 THAP2 TICAM2 TJAP1 TM2D2 TMEM115 TMEM140 TMEM165 TMEM167A TMEM222 TMEM33 TMEM41A TMEM81 TNFRSF10A TNFRSF12A TNPO1 TNRC6C TOMM34 TOP3A TOR1AIP2 TOX4 TPRKB TRAF2 TRAPPC13 TRAPPC2B TRIM11 TRIM23 TRIP11 TSC22D2 TTC1 TUFT1 TXNL1 TYW3 UBE2A UBE2B UBE2D1 UBFD1 UBLCP1 UBR1 UBR3 UBXN2A UNKL UPF1 UPF3B USP38 USP40 USP50 UTP11 VEGFD VIRMA VMP1 VPS37A VRK3 WAPL WBP1L WDR26 WDR47 WHAMM WTAP XPNPEP3 YIPF4 YTHDF2 ZC3H18 ZC3HC1 ZCCHC2 ZKSCAN4 ZKSCAN8 ZMPSTE24 ZNF101 ZNF12 ZNF136 ZNF197 ZNF212 ZNF230 ZNF263 ZNF267 ZNF326 ZNF337 ZNF408 ZNF419 ZNF426 ZNF436 ZNF44 ZNF441 ZNF468 ZNF525 ZNF557 ZNF559 ZNF597 ZNF654 ZNF668 ZNF669 ZNF670 ZNF680 ZNF684 ZNF79 ZNF845 ZNF91 ZRANB1 ZSCAN29 ZSCAN9 ZUP1
Column: 41598_2018_34855_MOESM2_ESM.xlsx-Gene_profile_36-gene
Caption: together based on similarity to form clusters of significant profiles. Of the 50 profiles, **1**  Table 1

Paper: PMC6240095 (part 3 of 5)
